Source: Rummagene, which extracts columns of genes from supplementary tables. Genes are given as human symbols even where the study used another organism, and not in the table's order.

Genes (11): RELB, RANBP17, GLI1, AKT1, NEDD4L, SOCS1, RPL7A, SIRT6, DDIT3, ATG2B, GAPDH
Column: 11658_2025_779_MOESM1_ESM.docx-0-Gene

Paper: PMC12690969
